Gene lists read by software from the paper's tables and supplementary files (Rummagene). Names were converted to human gene symbols, whatever the organism studied; row order is not kept.

Genes (10): F12, F8, F7, ATP5PF, F2, F10, F3, F5, F11, F9
Column: TPA-55-290.nxml--Family
Caption: in Figure 1, and the subjects’ demographic, clinical, and genotypic findings are summarized in **Table 1**  Demographic, clinical and genotypic findings of the subjects with L2HGAF1F2F3F4F5F6F7F8F9F10F11F12F13F14F15F16

Paper: PMC7536460
